Paper: PMC10777202
Source: Rummagene, which extracts columns of genes from supplementary tables. Genes are given as human symbols even where the study used another organism, and not in the table's order.

Column: main.nxml--Gene_name
Caption: a particular group of diseases such as the CHD comprehensive gene panel introduced in **Table II**  Genes assessed in the congenital heart disease comprehensive panelCHD7ELNGATA4GATA6GDF1JAG1NKX2-5NKX2-6NOTCH1NOTCH2NR2F2TAB2TBX1TBX5TBX20
Genes (15): CHD7, ELN, GATA4, GATA6, GDF1, JAG1, NKX2-5, NKX2-6, NOTCH1, NOTCH2, NR2F2, TAB2, TBX1, TBX20, TBX5
